Source: Rummagene, which extracts columns of genes from supplementary tables. Genes are given as human symbols even where the study used another organism, and not in the table's order.

Genes (10): S100A8 S100A12 S100A2 S100A16 S100A4 S100A9 S100A6 S100A3 S100A7 S100A10
Column: 1471-2407-8-261.nxml--Gene_name
Caption: cancer. 8, 11 and 7 S100 genes could be found in GSE2669, GSE2701 and GSE3**4**  Microarray analysis of S100 genes expression in normal and gastric cancer tissuesS100A2S100A3S100A4S100A6S100A7S100A8S100A9S100A10S100A12

Genes (9): S100A6 S100A7 S100A2 S100A10 S100A3 S100A8 S100A4 S100A12 S100A9
Column: 1471-2407-8-261.nxml--Unnamed_0

Paper: PMC2567992
